Paper: PMC7142277
Gene lists read by software from the paper's tables and supplementary files (Rummagene). Names were converted to human gene symbols, whatever the organism studied; row order is not kept.

Column: jast-62-2-263-suppl1.xlsx-Sheet1-Unnamed_1
Caption: Supplementary Tables
Genes (177): ACTB ACTN1 ACTN4 AGR2 AHNAK AHNAK2 ALB ALDOA ANK3 ANKRD35 ANXA1 ANXA2 ANXA5 ANXA8L1 ARHGEF40 ARID5B ATP5F1A ATP5F1B BRWD3 CALD1 CALR CALU CANX CAP1 CAPG CAPNS1 CAPRIN1 CARNS1 CAST CCT4 CFL1 CKAP4 CLIC1 CLIC4 CLU CTNNA1 CTNND1 CTTN CYB5R2 DCK DCTN2 DMRT2 EEF1A1 EEF1B2 EEF1D EEF1G EEF2 EIF4A1 EIF4B ENO1 ESYT1 EZR FASN FEZ2 FLNA FTMT FUBP1 G3BP1 GAPDH GPI GSTP1 H1-3 H2BC18 H2BC5 HDGF HNRNPA2B1 HNRNPAB HNRNPD HNRNPF HNRNPH1 HNRNPK HRNR HSP90AA1 HSP90AB1 HSP90B1 HSPA1A HSPA4 HSPA5 HSPA8 HSPA9 HSPB1 HSPD1 IFT27 ITGA6 ITGB1 KPNA2 KPNB1 KRT14 KRT6A KRT7 KRT75 KRT8 LAD1 LAMP2 LARP4 LASP1 LCP1 LDHA LGALS1 LMNA LRRC59 MAP4 MIF MSN NAP1L1 NDRG1 NLRP8 NME2 NPM1 NT5C2 NUCB1 NUCLEOLIN P4HB PDIA3 PDIA6 PEX13 PFN1 PGK1 PKM PLS3 PNPT1 PPIB PRDX1 PRDX2 PSIP1 RAD23A RBMX RNH1 RPL18 RPLP0 RPN2 RPS2 RPS27A RPSA RTN4 S100A11 S100A4 SAP130 SDC1 SERBP1 SERPINH1 SFN SGO1 SLC27A4 SPTAN1 SRSF2 SRSF3 ST13 STIP1 SUB1 SYNCRIP TAGLN2 TEKT5 TKT TLN1 TMEM109 TMPO TOM1 TPI1 TPM3 TRPT1 TUBA1A TUBB2B TXN UBA1 UPP1 UTY VCL VCP VGF VIRMA WDR19 YBX1 YWHAB YWHAQ YWHAZ ZNFX1
